Paper: PMC10774692
Source: Rummagene, which extracts columns of genes from supplementary tables. Genes are given as human symbols even where the study used another organism, and not in the table's order.

Column: iovs-65-1-13_s005.xlsx-MGS_2VS1-genes
Caption: MGS3, and MGS4, respectively (Supplementary Fig. S4B). DEGs for each comparison are listed in **Supplementary Table S4**  Supplement 5
Genes (326): RNASE1 APCDD1 THAP12 SMC6 FAM120AOS CREG1 CLDN4 VKORC1L1 LTB CRYL1 PSMB8 LINS1 B2M DNAJB7 ITGAX BST2 PPIL3 ACSS1 SLC47A2 PBX3 WDR5B LAMTOR3 DMKN HDGFL3 DENND6A SUCO RNFT1 PLPP6 MTMR12 CYP3A5 GNAI3 FTCD TYROBP H4C3 FYTTD1 PLEKHG3 MYO1F NPAP1 ACSM5 C1R PTGS1 SLC35F2 SLAIN2 AIFM2 UGCG IGFBP3 PEX2 RAD23B CDC7 DLG1 HAUS3 C1orf52 RYK FXYD3 UBE2A HSPA6 USO1 PAPPA2 IFT57 TRAPPC8 TIGD2 PPP4R3B PLAAT4 IGSF3 MRPL47 EIF3J SERPINA5 HAMP AQP9 HLA-F S100B CTDSP2 COP1 EXOG IFI6 PLP1 RANBP9 SERPINA1 SLC37A2 ADAMTSL3 IFT88 OAS3 CDK8 NAA30 FBXO33 ZMYM3 UPF2 HLA-DPA1 TBC1D23 FAM8A1 C3 ARL4A CUL2 GRPEL2 ZNF44 PIWIL4 TRIM24 LST1 MX1 UBE3A MRPL30 DNASE2 HLA-DQA2 CD74 TLK2 RGCC PRRC2C WDFY1 EIF3M OBI1 BBOF1 TAF4B CSNK2A2 CAB39 CYP4F12 FCGBP KDSR PYROXD2 KNOP1 NKAP GDPD2 DSN1 TAF13 CAPZA1 RDH14 UCHL5 ZNF91 ORC3 EDA2R HLA-DRA TRO TLK1 RAB22A REELD1 FBXL13 SUGT1 GUCA1C SYNJ1 ITGB2 TNFRSF11B RARS2 DAAM2 EPX DPH3 PPP2R5A FKBP7 UBE2D2 RC3H1 GCH1 CAMK2N1 SELPLG SNAP25 SMC4 USPL1 PSMB9 C2 HLA-DMA BTN3A3 PAK2 ISLR DUXB EMC2 EMB ZNF432 PARVG INA PLCB2 LPAR2 CSPP1 MTFP1 LIN52 MCAM ZFAND2A C6orf120 DUSP11 SLC11A1 C18orf21 C1QB NDUFAF7 PLAUR SPRYD7 MEGF9 GLS2 OAS1 COPS8 GDPD1 SEC14L4 CAPG C4B ATG5 ICOSLG EID2 C4A BTN3A2 SLC22A8 STK3 IGSF1 MIS18BP1 YY1 C1S MBD2 ALDH3B1 ABCC8 MTMR11 AIF1 TMEM38B CEP162 BRI3BP PDCD2 ZNF329 ZNF480 WASL RBL1 HLA-DMB KCMF1 EMILIN2 FNTA ARF6 CD14 SLA TXNDC15 AKIRIN2 VPS52 SUSD2 TULP4 HEXB PTGR2 RAB5A HLA-B FAM220A GPR158 CEP15 LAPTM5 UBA7 ABITRAM DDX6 AOC3 DNAJC24 C1QTNF6 CNOT4 MFAP4 GBE1 TYMP LILRB1 ZSCAN32 CUL3 PLTP NRG4 RBBP8 UBXN2B ZNF507 CDC42EP3 XPO4 ME3 TMEM161B NEIL1 HNRNPD FBXO48 MICU2 ODF2L SERPING1 MYCBP ZNF615 FMOD HACD2 ARL1 PARPBP TCFL5 TREM2 TPRKB ESCO1 LRRC39 IL10RA DNAL1 MRPS22 PFDN4 LRR1 VSIR LAIR1 TMEM63A GRSF1 COL16A1 SACK1F ANAPC10 FAM13B CYP21A2 POC5 SERTAD3 GCC2 PSMD12 ZFP82 ANKRD28 ADO OXNAD1 OSTC KPNA4 PATL2 PDE8A ZNF829 EFNB2 JAM2 GKAP1 LOC102723996 SS18L1 LRRFIP2 ANGPTL4 SEC63 HACD1 DOC2A TMEM176B ATP6V1D PDZD8 ACTR6 FGF17 GALNT13 PRPF38A CFB SMNDC1 FCF1 SCARA3 FBLN5 TNC TBC1D12 TAP1 LCA5 METTL6

Column: iovs-65-1-13_s005.xlsx-MGS_2VS1-hgnc_symbol
Caption: MGS3, and MGS4, respectively (Supplementary Fig. S4B). DEGs for each comparison are listed in **Supplementary Table S4**  Supplement 5
Genes (326): DUXB TULP4 SELPLG PPP4R3B EIF3M PIWIL4 RBL1 HSPA6 C18orf21 TNFRSF11B PLTP ODF2L METTL6 ABITRAM TMEM161B YY1 SLA AKIRIN2 VPS52 DNAJB7 HLA-DMA GALNT13 TMEM176B IFT88 AOC3 GBE1 GRPEL2 ITGB2 INA NKAP CAMK2N1 ARF6 PTGR2 ARL4A CEP15 RYK FKBP7 PYROXD2 SLC37A2 MTMR11 SERPINA5 SLAIN2 C1QTNF6 DENND6A TRIM24 IL10RA IGFBP3 ZNF329 ZNF432 TBC1D23 ZNF615 C3 OAS1 PTGS1 TLK2 UBXN2B AIFM2 SNAP25 ISLR PDE8A S100B C1R ACSM5 UBE2D2 PEX2 DDX6 UCHL5 PLAUR MIS18BP1 CFB PBX3 FAM8A1 MRPL30 PDZD8 WDR5B FAM120AOS STK3 ANKRD28 MEGF9 SERTAD3 PPP2R5A TMEM38B PSMD12 ZNF480 JAM2 DSN1 C6orf120 CLDN4 HLA-B FGF17 FBXO33 ANGPTL4 PLEKHG3 SEC63 MTFP1 CTDSP2 TNC MICU2 UPF2 BST2 PLPP6 DNAJC24 TYROBP ABCC8 HLA-DPA1 LRRC39 TREM2 ACSS1 WDFY1 MFAP4 MYCBP HLA-DQA2 GDPD1 TBC1D12 MYO1F HAUS3 LTB OXNAD1 HACD1 EFNB2 GNAI3 ALDH3B1 CYP4F12 XPO4 FBLN5 TIGD2 SLC11A1 RANBP9 SUSD2 GUCA1C RAB22A EDA2R UBE2A MBD2 FYTTD1 GRSF1 BRI3BP SCARA3 MTMR12 ADO TCFL5 LRR1 REELD1 UBA7 PPIL3 MRPL47 TAF13 FAM220A LILRB1 TPRKB ZMYM3 HLA-DMB TAF4B LAMTOR3 ZFAND2A PLP1 DMKN LINS1 TRAPPC8 SERPINA1 POC5 HLA-DRA UBE3A LST1 MT-ND4 RBBP8 CDC7 C4A IGSF3 RAD23B PDCD2 C1S C2 AIF1 TAP1 USO1 FMOD HEXB CAPZA1 PARVG FCF1 DPH3 SUGT1 SLC22A8 ZNF91 DNAL1 B2M CREG1 LIN52 ITGAX FAM13B PAK2 TYMP PFDN4 COPS8 IGSF1 ATG5 PLCB2 GLS2 RGCC NAA30 CDC42EP3 OSTC ZSCAN32 HLA-F FXYD3 RARS2 APCDD1 KCMF1 ZNF829 NEIL1 COL16A1 PRPF38A TMEM63A H4C3 TXNDC15 ACTR6 SS18L1 CRYL1 MRPS22 IFT57 SLC35F2 KPNA4 DOC2A DNASE2 EMILIN2 RNFT1 HNRNPD CD14 CEP162 PARPBP IFI6 RDH14 SERPING1 KDSR EPX RAB5A ORC3 CAPG EMB HAMP MX1 SYNJ1 LPAR2 TLK1 DLG1 PLAAT4 OAS3 FBXL13 CSNK2A2 COP1 PSMB8 LAIR1 CNOT4 VSIR CYP21A2 ADAMTSL3 SMC4 C1orf52 ARL1 BTN3A2 LRRFIP2 MCAM ATP6V1D GKAP1 ZNF507 GPR158 CYP3A5 NRG4 LCA5 ICOSLG CD74 CAB39 SUCO GCH1 GCC2 SACK1F RNASE1 UGCG OBI1 SEC14L4 FNTA PATL2 PSMB9 AQP9 FCGBP VKORC1L1 EID2 ZFP82 SPRYD7 EXOG EIF3J EMC2 PRRC2C FTCD C4B CUL3 HACD2 NPAP1 C1QB ME3 RC3H1 BBOF1 GDPD2 SMC6 ESCO1 THAP12 USPL1 SMNDC1 SLC47A2 HDGFL3 KNOP1 BTN3A3 DUSP11 PAPPA2 NDUFAF7 DAAM2 WASL FBXO48 LAPTM5 TRO CDK8 CUL2 CSPP1 ZNF44 ANAPC10

Column: iovs-65-1-13_s005.xlsx-MGS_3VS1-genes; iovs-65-1-13_s005.xlsx-MGS_3VS1-hgnc_symbol
Caption: MGS3, and MGS4, respectively (Supplementary Fig. S4B). DEGs for each comparison are listed in **Supplementary Table S4**  Supplement 5
Genes (120): ANTXR1 L3MBTL4 SFRP2 TLR1 BMP7 IRAK2 S100B AJUBA PATL2 THSD7B CYP21A2 DIAPH1 SAMD4A VSTM4 CT45A5 KRT80 ALPK1 HBB AHNAK TRIB1 CNDP1 H4C3 HTR1E LHFPL2 MESP2 GLB1L3 LIF CPPED1 FABP5 ZNF750 ATP6V0D2 CPNE4 ADGRG4 CRYAB CFB CLEC5A CASR TNC KITLG MRPS25 PIEZO2 SELL ANO3 TRAF5 PTCHD4 LYN TTLL3 SPARC C1R PLCG2 C1S TNFAIP2 F5 CYBB B3GALT5 EDA2R C3 SERPINH1 TNFRSF11B BTN3A3 ARSD TMEM176B RFX4 CASQ1 FAT1 FGF1 B2M SLC34A2 SLC2A12 ITGAX CLEC7A SIX4 ACSM5 TET3 CT45A1 IGFL4 VSIG1 CREB5 RASSF3 SLC47A2 PDGFC CCDC170 PTGS1 CCND1 PRSS23 GAS1 SERPING1 IFI6 SLC17A7 ARC LDHB HRK BIRC3 CT45A10 NDUFB5 PAPPA2 TGFBR3 MYOF PLP1 NUDT7 FGFR2 PLCE1 EPPK1 GPR158 CT45A3 FBLN5 HSPA6 TUFT1 ABCC3 TRIM22 EMILIN2 SHC4 ISLR STEAP1 PDE6D KIF24 BTN3A1 HLA-B ANXA1 SUSD3

Column: iovs-65-1-13_s005.xlsx-MGS_4VS1-genes
Caption: MGS3, and MGS4, respectively (Supplementary Fig. S4B). DEGs for each comparison are listed in **Supplementary Table S4**  Supplement 5
Genes (1052): FHL1 MTMR11 CCN1 ECM2 PREX2 OCA2 RGL1 DNAH12 MAF MT1G PXDN VAMP3 NEK6 KLF10 RGN CLEC5A GASK1A NKAPL MYOF ME3 SEL1L3 KIF4A TGFBI KLF7 GADD45A DMKN BLNK EYA2 IL6 CERS5 SLIT3 SLC22A8 SLC7A10 MPEG1 KCNE5 DOCK3 CFI TLR1 NEDD9 MCAM ADAM33 ACCS IL10RA S1PR3 EIF4E3 CASP1 CYP39A1 PMEL RBMS1 BEST3 SOX6 LPAR6 NKAIN2 NTRK2 FOLH1 PDZD2 PLP1 CILP PHYKPL AKR1C3 LAPTM4A HOPX SYTL4 CYP2J2 NDUFS1 PSMB8 SOX2 PTPRD DRP2 CSF1R RFTN1 SLC25A43 PLA2G7 FCGR3A SUGCT TUFT1 PTPN6 PDLIM5 SERPINB9 CPXM2 SLC35D1 TSPAN6 IL15 MYRIP TM4SF18 FPR3 TIMP3 LXN STS PRKD1 F3 PAPPA2 FRZB TTLL3 GPNMB TF MAP4K4 OPN5 BTN3A1 MYD88 LOXL4 SELL GALNT15 CLEC7A CDC42SE1 TRDN MRPS25 APPL2 OGFRL1 WNK4 PLBD1 SNTB1 AKAP13 TTR PCDHGA2 ARL4D MGST1 TMEM273 NFKBIZ SLCO3A1 MDFIC CTSH SOCS3 C5 COL28A1 P2RX7 DDR2 IMMP2L ZNF367 PTCHD1 RCBTB2 CYP2U1 FAM47E APOL4 BMP7 MAP1LC3B2 CYP4F12 KLHL34 ELF1 ODAD2 GABRE PLPP3 ZPLD1 SULF1 DACT1 RIPK2 RRP1B IGFBP7 SERPING1 ARL3 ADGRE2 APOL6 ENKUR ENOX1 NKAPD1 PGM2 APBB3 SLC1A5 CD300A LCP1 BIRC3 CRTAP PAK1 CASP6 DENND3 CLDN11 LPP CDK6 EHBP1L1 PIPOX CYFIP1 TMEM176A HTR1E CYRIA TMEM131L IFIT3 MBP PIEZO2 EVI2B SLC13A3 PAK3 CMTM6 CDC7 CXCL12 MAP3K7CL NAALADL2 NDUFB1 NHSL2 ABCA9 ALOX5AP RIOX2 MAPRE1 CHMP1B ISLR FBN1 COL4A6 MYO5C C1orf226 PSORS1C1 FBLN5 ARHGAP21 NCKAP1L CFAP300 PLCG2 FBXO22 SMAD1 CH25H COLGALT2 TANC2 NNMT C1QTNF3 MTARC1 BHLHE40 DCLK1 SEC14L4 CLEC2D GLDN SCARA5 ZNF618 MPZL1 RNF43 THSD7B CCND2 SLC39A12 CTSZ PTPRM CPA6 FOLR1 CT45A1 ITGB2 IFIT2 EDNRB NRP1 NCALD LRP1B ARHGDIB B3GLCT ALDH3A2 TYROBP PRDM8 CHMP4C IGSF3 KIF24 ZNF69 PDE5A ACBD6 PTPRA PAQR5 SLC4A4 EPHA2 OR3A2 MTARC2 SIPA1L1 MOB3B LMO3 PTPRZ1 PTGS1 HMOX1 BDNF CD83 HGF RTL8B SFRP4 PGM5 GLIPR2 LRRFIP1 CLIC6 SLC26A4 RFX4 ARHGEF6 APBB1IP GSTK1 SAMD9L RNASET2 TLE1 BTN3A2 SWAP70 CRYAB GAD2 FMO2 GRTP1 SLITRK2 PHF21B CYP4F11 LSM14A TNFRSF10B PYROXD2 SELPLG GCNT1 PYGL SLC16A10 GRAMD2A FAM114A1 FAM111A TMTC2 SPATA13 FIGN CYB5B CTNNA2 STAMBPL1 ANKRD6 NSUN7 ESYT3 LPAR5 PIR MGP SLC27A6 TNC WDFY4 COL9A1 AVIL MS4A4A FGFR2 APOLD1 CDH20 IFI16 HSD17B11 HEPH PAQR8 ST6GALNAC3 VWA5A PDGFB PSMB9 CD59 EGR2 FAXDC2 B4GALT5 AFAP1 COL1A2 CD33 LRATD2 CAPG ADGRG6 RIGI IL17RB MFAP4 PHLDA1 SPN NCAN FXYD5 ZFP1 CMBL HSPA6 C3AR1 TGFBR3 SACK1F SYNJ2 LRAT MS4A7 CHST6 ITGAX RCCD1 SRGAP1 PRICKLE2 RGS10 DGKG NCAM1 SPRY2 RSPO4 CAV1 PRUNE2 ANO10 GRIA1 CCND1 CYTH4 SLC47A2 DOCK1 NIPAL2 LHFPL2 CADPS2 CYP4V2 PLAAT5 RDH11 TLK2 MCCC2 PLAAT4 SLC15A2 ACTA2 HSPB8 SPA17 SCN9A CHODL ETV1 CCDC172 TMEM63A TFEC ANTXR1 CT45A9 TXK S1PR1 PIGV TMBIM1 C7 CPPED1 RWDD2B TRIM14 CPQ TRAF5 SNTG2 EIF4A1 CAVIN1 RNASE6 BCHE TULP4 NUP62CL TSHZ2 MAOB EDA2R MLC1 PAPSS1 HCK GAB3 PDE7B NDP YAP1 FCGBP NCKAP5 PARP9 KIRREL1 ILDR2 WEE1 A2ML1 C1orf141 CYP21A2 MSN SMAGP GFAP ALDH9A1 DIO2 AKAP7 SAMHD1 CKMT1B LTBP2 LIF RASSF6 GCLC HLA-DMB EPB41L4B DAPK1 KLHL3 VIM SHISA9 TMEM176B PLCXD3 FAM110C MTM1 ME1 CLDN4 CD72 ANOS1 PSTPIP2 PTCHD4 LST1 SUMF1 NRK GPT2 B2M B3GALT1 DTNA ST7 PLAAT3 GAB1 FPR1 QDPR ABHD12B ANO3 TLR4 LAYN MET PSAT1 TREM2 RNF144B KLHDC8A TRIB1 ANKS6 CERS2 TMEM132B HSPB1 SLC6A12 IQGAP1 LIX1 ARSD IRX6 TMEM150C USP54 TMT1A SLC34A2 SEPTIN11 MINDY4B HBA1 ERAP1 TCF7 FAM135B TMSB4X DPYD RIN2 S1PR2 MX1 CYP19A1 UST CD40 DGLUCY CA3 ABHD8 BICC1 AJUBA ZNF555 TNFAIP2 AVEN CPM ITM2A ALDH1A1 MCUB OPHN1 RGS1 EFEMP1 C4orf50 KDM5B GDPD2 TVP23A ABI3 PLAU PPM1M OSMR F8 CALN1 HKDC1 FSTL1 NR4A3 IFIH1 EGR3 FGF2 LAMA2 ATP2B4 SORCS1 BABAM2 PDLIM3 PDE4B CHRDL1 C6orf89 HACD4 CTSS VSTM4 PPFIBP1 TIMP2 ZNF217 GPC4 RAB17 P2RY6 MSRB3 C1QL4 PHEX AQP4 ANGPTL1 AMOT MAP3K5 PMP22 ACSS3 SEMA3E PLEKHA4 SPARCL1 ARSJ SFXN4 CXCR4 BTK TMC1 RRH RUBCNL SP110 FCGR2A PON2 DSC2 PALLD C12orf56 KLHL13 CTTNBP2 SEMA3C GPR22 BMPR1B CMKLR1 FAT1 SLC5A12 SRGN MS4A6A PLA2R1 SCN7A GALNT10 CCDC3 CD274 AARSD1 SPOCK1 PXYLP1 FUCA2 ADORA2B MAP3K8 PRDX6 SUSD2 AIF1L CCDC170 MAP4K1 FZD7 CACHD1 CRISPLD1 CLU CPVL CCN2 HRK PTPMT1 TBC1D9 SGK3 SLCO1C1 LIPA GMFG IGSF1 PARP12 EMP3 SLC44A3 CIMAP3 NAT16 KRT80 AQP1 FOXP2 ACP6 GAS1 RUNX2 CREB5 ARSI GPR37 PDE11A ALDH3B1 SRF FREM1 PTTG1IP PSPH ROR1 LGI1 FOSB AMPD3 PRKG1 CXCL16 SPATA46 ADAMTS19 NSF SLC16A2 ACSS1 ANKRD45 C1RL GPR183 OSBPL3 PDZRN3 ELOVL5 CHL1 RHOJ OMG TMEM123 SUCLG2 VSIG4 LEPROT THBS1 S100B CHST11 GRAMD2B PABPC1L KDELR3 MID1 SPTLC3 ARAP2 VCF1 GPX8 GATM CCDC158 H4C2 AOAH CWC25 TXNL1 GBP4 SBSPON SPEF1 TGFB2 APOF BDH2 PLTP PIM1 OLR1 HAP1 GNS LDLRAP1 CFB MYRFL HBEGF GPR176 TSPAN33 NPC2 FGL2 BTC PATL2 STEAP1 SP100 SIGLEC8 ATP1B3 SLA PRMT9 ADAM28 TLE3 CYBB ITGA2 RNASE1 MYO1B PTN ITIH5 CUBN CT45A10 FLT1 ZCWPW1 BTN2A2 PRCP TPST1 GABRA3 KCTD14 ARMC3 CMTM3 DCTD CP CARD8 SCPEP1 NES TEC SLPI ANXA1 TNFRSF10C CHST9 GBGT1 HTATIP2 CCDC9B HBB ERBB3 KCNG2 CLRN1 AIF1 DGKA PLCB2 KCNJ10 ARHGAP6 SERPINA5 AHCYL2 SOX9 EMILIN2 TMCC3 HFE IRF6 ZSWIM6 DNAAF9 UACA ELK3 PDE4DIP RAI14 GRID2 MMP2 DDX60 VANGL2 PIWIL1 SMAD3 PAPLN C2 CHST15 PAH ZNF185 PRSS35 CPED1 SNN TBC1D1 DRAM1 LRRC1 NOD1 CT45A3 DACH1 GPRC5B VSIG1 HNMT HEBP1 PCSK2 TRO TK2 MKNK1 FZD5 SPON1 MYO1F SQOR ZNF704 GLB1L3 SLC2A10 CARS1 LAPTM5 SYT11 APCDD1 WWTR1 HLA-DPA1 MSR1 SASH3 AFAP1L2 BNC1 BICD1 ACSM5 TMPRSS3 MCHR1 WNT2B SERPINA3 CD74 SLC1A3 CHDH C7orf57 AEBP1 KIAA1217 GSTM3 WIF1 CIITA GPX3 CAPN3 ITGA10 FRG1 RILPL2 TLR3 PCYT1B ATF3 MTERF4 APOC1 LSM12 EHF CTSV SORBS1 RBMS2 SAMD9 STEAP4 FBRSL1 FMOD SCARA3 PABPC5 ID2 NFIB CNMD FYN CXCL14 ADAMTS1 MAP3K20 TRIM22 ACSF2 SATB2 IGSF5 CHP2 L3MBTL3 ARNT2 NDUFA6 TMEM98 ARHGAP31 SFRP1 WSCD2 SLC16A9 MAN2A1 INHBA C1S PALMD DMGDH METTL2A PARD3B HBA2 PLEKHA2 FLVCR2 NLN CTPS2 MEI4 OXTR TYMS TRAF3IP2 TYRP1 DAPK2 IRF8 PIF1 ENDOD1 GSDME NIN C1orf198 AHNAK ZDHHC3 ABHD2 IL16 SGK1 CNR1 TMEM119 DOCK7 LRIG3 GYG2 STEAP2 JOSD1 CD53 ZNF114 PCDHB14 ETV7 OAS3 GABRR3 CXorf38 RUNX1 SULT1C4 ACOX2 ARMH4 SLFN11 ABCC3 LYZ LAP3 MT1M COLEC12 SLC19A3 FOXF1 ZC4H2 RASSF3 DAAM2 PLCE1 ZC3HAV1 SCRG1 CCDC80 PTPRJ BEST1 HERC6 TNFRSF11B ABCA8 TMEM218 LDLRAD3 NLGN4X STRIP2 ITPRIPL2 SNX7 CTDSPL PPP1R21 SMIM10 LPCAT2 ARC LAT2 GBP2 FMNL2 SLC7A1 C3 SPAG1 MRPL30 PARP14 CD163 PARVA NUTM2G ADAP2 FCER1G CKMT1A ATP6V0E1 CASP4 CLDN23 SEMA3D GOLIM4 MYO1D SYNM PDGFC EPPK1 ALPK1 CD9 B3GALT5 ZCCHC24 MOXD1 CYSLTR1 ANKFN1 KDR OAS1 MC4R VAMP8 DNASE2 GNPDA1 TMEM183A HLA-DQA2 L3MBTL4 TRIM38 COL8A1 SLC47A1 MRPS18B OR5P3 SPARC PMP2 SFRP2 MNDA COL4A5 UBA7 SLC9C2 VXN JAML TSPAN15 ANTXR2 P3H2 TBXAS1 ANO6 SPIDR TREML1 ATP10D BGN RAB29 NPAS3 CYBRD1 TRPM3 CT45A5 C1R DCDC2 FGF1 LYN PLSCR4 GPM6B FN1 APOBEC3C SAMD4A SEC14L6 PTGFRN RDH10 CDK5RAP2 PARP4 PARVG STRA6 ZKSCAN2 ARHGEF37 BIN2 DKK3 TAF4 TIPE3 CGN H2AX PRELP SLC2A12 GARNL3 EYA1 CD34 SLCO2B1 GLDC KLF4 ARHGEF28 COPZ2 PRSS23 PLS3 SLC37A2 SPP1 TMEM71 IRAK2 F5 SYK MGST2 KLF8 SHC4 MEGF10 BTN3A3 HLA-B TAF7L ITGB8

Column: iovs-65-1-13_s005.xlsx-MGS_4VS1-hgnc_symbol
Caption: MGS3, and MGS4, respectively (Supplementary Fig. S4B). DEGs for each comparison are listed in **Supplementary Table S4**  Supplement 5
Genes (1056): VSIG4 SAMD9L ECM2 SATB2 SLC15A2 SAMD4A JAML ZNF114 ME1 ERBB3 ABHD2 SCRG1 SPEF1 CFI SULF1 DSC2 MAF HSPB8 PAH SNTG2 DOCK7 GALNT15 BTK NDUFB1 NRP1 HLA-DMB PTPRJ CAPG DGKG DACH1 FREM1 C3 PAPLN MAP4K4 MAP3K8 APOLD1 CUBN C1S SPTLC3 PLCXD3 BABAM2 ID2 ARC CRTAP PDZRN3 ENKUR TMEM131L C12orf56 CPQ TBC1D9 CHL1 CT45A1 MRPL30 MYO1B CTTNBP2 GBP2 MTARC2 PTPRD DMGDH CCN2 SORBS1 SEPTIN11 PARVA B3GALT1 NR4A3 ST7 CGN RASSF3 SEC14L4 MAP3K5 HAP1 DAPK2 SHC4 PXDN CHDH ARHGDIB USP54 PLTP ARMH4 AEBP1 ANO3 FLT1 SLC16A2 RIGI CNR1 TGFB2 C1orf198 VSTM4 GALNT10 CERS2 FCER1G VAMP3 TNFRSF11B NOD1 CREB5 SASH3 MAPRE1 ARMC3 PTCHD4 H2AX TIMP2 SPON1 MEI4 OR5P3 SYT11 CCDC9B ARHGEF37 NCAM1 S1PR1 CPA6 IL16 EFEMP1 CD59 LMO3 NHSL2 CLRN1 FIGN PLSCR4 CXCR4 SPARC COL1A2 SPATA46 PYROXD2 ANKRD6 PPP1R21 EPB41L4B ACTA2 CHST6 PRSS23 CTPS2 IRX6 BEST1 SERPINA5 MEGF10 FYN OCA2 HFE ZNF69 BIRC3 KLF8 RGS10 ST6GALNAC3 TK2 PLCE1 DCDC2 SELL LYN SLC37A2 ZCCHC24 ATP10D GPM6B ETV1 RNF43 MS4A4A SLPI TIPE3 GLB1L3 FXYD5 MAP3K7CL COPZ2 PLEKHA4 PRDM8 CDH20 SYNJ2 SUSD2 MCAM CTSH FSTL1 TMEM132B ENDOD1 KRT80 C3AR1 PARP4 BMPR1B RRP1B CTDSPL GPRC5B SOCS3 PRMT9 ITGA10 ADAM28 PLAU DENND3 ALOX5AP SCN7A CRYAB SLC39A12 TMT1A TRIM22 PLAAT4 ZNF185 MYRIP PRUNE2 ARAP2 CCDC3 SIPA1L1 ENOX1 GLDC TSPAN33 KLHL13 TTR GPX8 PRDX6 TAF7L RAB17 SMAGP EIF4E3 TANC2 LRATD2 NKAPL DNAAF9 CHODL LAPTM5 ISLR F8 B3GALT5 ZSWIM6 LAPTM4A TMEM98 GAS1 GPX3 SLA PATL2 OXTR PLAAT3 WSCD2 FAM114A1 CXCL14 SLC1A3 UACA PTPRZ1 APOF PSTPIP2 PGM5 DDX60 CFAP300 NKAIN2 GDPD2 RCBTB2 VAMP8 RIPK2 GCLC SOX2 ALDH9A1 PSPH RDH10 ZDHHC3 TMTC2 ZNF367 PAQR5 STEAP4 HBA2 OMG ANXA1 RGL1 C2 GPR37 KLHL3 APBB1IP ZNF618 SACK1F CD83 ETV7 TGFBR3 FOXF1 DPYD NLN DDR2 TLR4 RAB29 PIM1 BEST3 GSTM3 ABCA9 NAT16 MOB3B EGR3 VANGL2 ZFP1 BTC KCTD14 GCNT1 ARHGAP6 SLIT3 MINDY4B PTPRM CCN1 MSR1 MMP2 TGFBI TCF7 KIRREL1 ATF3 ABCA8 TMC1 RAI14 IRF6 SNTB1 ALPK1 SPARCL1 CT45A9 ZCWPW1 TRDN BMP7 C7 PLS3 TNFRSF10C IGSF1 NEK6 AHCYL2 YAP1 SP110 APCDD1 MID1 TFEC SLC35D1 VSIG1 GRTP1 C5 CD274 SMIM10 CD40 CYB5B SYTL4 DOCK3 LPCAT2 BHLHE40 FOSB MFAP4 STEAP2 AJUBA SFRP1 GADD45A BICD1 CMBL COL4A6 ZPLD1 ITM2A HTR1E EDA2R SBSPON FBRSL1 HBEGF RSPO4 FGFR2 PALMD RGN COL8A1 CADPS2 SPN KCNG2 RILPL2 RWDD2B CTSS APOL4 CLIC6 PRKD1 OR3A2 CD34 IL17RB VWA5A ABHD12B CSF1R ITGB8 PLAAT5 SLC9C2 CDK6 TYROBP WNT2B CCDC158 CDC42SE1 LPP SLC47A2 SLC2A10 PARD3B ABCC3 SEMA3D CPVL PRSS35 PLEKHA2 IFIT2 CNMD GLIPR2 MT-CO3 DIO2 ALDH3A2 PDZD2 GABRE EPPK1 RDH11 SUMF1 PAPSS1 PDGFC ZNF555 LPAR5 FCGBP CD33 CPPED1 VCF1 BICC1 OGFRL1 PCYT1B APOBEC3C ITGA2 AKAP13 TMCC3 PREX2 SUGCT P2RY6 PDE11A AVIL BDNF PAK1 CYBB TMPRSS3 WIF1 B2M FZD7 MTERF4 IL6 IGFBP7 IFI16 CYSLTR1 GATM ADAM33 KDR TLR3 TMEM273 C1orf141 FOLR1 CPED1 ELOVL5 BDH2 IRF8 IGSF5 PDE4DIP MT1G TIMP3 KLF7 EYA2 CD9 TLR1 CDC7 PABPC5 CILP ARSI CACHD1 CHMP1B AKR1C3 PLBD1 HNMT BGN FAXDC2 PAPPA2 CAV1 F3 SMAD3 MYRFL ANKFN1 SPRY2 IFIH1 CCND1 CH25H PDE7B PTTG1IP FBXO22 NSUN7 PMEL CT45A3 CYP2J2 KLHDC8A FMNL2 TMEM150C PSAT1 PAK3 S1PR2 GPR176 GAB3 RBMS1 NRK MT-CO1 CARS1 TLK2 GPR22 DACT1 IRAK2 ESYT3 PYGL ARL3 EHBP1L1 PRCP SPIDR PTPN6 ARSJ ACSS1 RASSF6 C1RL ACOX2 ARHGEF28 MCCC2 SULT1C4 ANOS1 PIGV NPAS3 DNAH12 FAT1 NES SLC5A12 CD74 STEAP1 NCKAP5 TSPAN15 TREML1 HLA-DQA2 LRRFIP1 HBA1 GRAMD2A LEPROT PTGS1 VIM SYNM PTPRA SFXN4 TSPAN6 ABHD8 HEPH CHST15 CLEC2D TMEM183A C1orf226 MPZL1 AVEN CLEC5A HTATIP2 GNS ANTXR2 MRPS25 KLF4 AIF1L L3MBTL4 WWTR1 MTARC1 FGF1 SLITRK2 NCALD TMEM176B LPAR6 CYTH4 CYP2U1 HKDC1 CYRIA SEMA3E HERC6 ITGB2 STRA6 BIN2 CWC25 CT45A10 KCNE5 AFAP1L2 FAM110C SLCO3A1 CFB RIOX2 CD53 LRRC1 ANKS6 P3H2 SRF GPC4 THSD7B CD72 ITIH5 ARL4D SPOCK1 MOXD1 ATP1B3 PHF21B MSRB3 PIWIL1 MT-ND4L PHYKPL EDNRB TPST1 HSPA6 TRIB1 LDLRAD3 SLC1A5 GBGT1 PDE5A TREM2 LSM14A NUP62CL SEC14L6 ATP2B4 COL9A1 RIN2 PHLDA1 FMOD MBP PCDHGA2 MGST1 GABRA3 IQGAP1 MRPS18B RRH GRID2 CYP4F11 BCHE RCCD1 GPR183 CLEC7A FPR1 S100B SORCS1 CYP39A1 SAMHD1 SCARA5 NEDD9 SLC6A12 PPM1M SLC2A12 RGS1 B4GALT5 ADGRG6 HMOX1 PXYLP1 P2RX7 HLA-DPA1 TXK RNF144B C4orf50 AFAP1 KIAA1217 HSD17B11 LRAT ADAMTS1 COL4A5 ANKRD45 C1QL4 PCSK2 SLC19A3 TBC1D1 CARD8 FBLN5 CXCL16 SFRP2 MAOB MYO1D KLHL34 DMKN ACSF2 SPAG1 HEBP1 CYFIP1 DAPK1 INHBA TNFAIP2 GPT2 ARHGAP21 ARHGEF6 RFTN1 PDE4B ADGRE2 AKAP7 SLC7A10 LIPA FHL1 SWAP70 GAD2 SLC16A9 TMEM63A TM4SF18 C7orf57 RNASE1 CMTM3 NFIB TRAF5 ME3 LXN CHP2 MDFIC BTN3A3 NDUFA6 ODAD2 IFIT3 EVI2B GYG2 SPA17 CCDC170 CASP6 TMEM176A AQP1 PSMB9 PDGFB CASP4 FOLH1 SLC47A1 ACP6 SCN9A UBA7 MAP3K20 PMP2 GFAP ACBD6 FCGR2A HCK CTNNA2 RBMS2 PALLD MS4A6A FBN1 PIEZO2 HLA-B ADAP2 GASK1A PLP1 LAYN HRK ITGAX SLC34A2 PON2 ARHGAP31 TEC NAALADL2 ALDH1A1 WEE1 AMPD3 NCKAP1L NPC2 NLGN4X SQOR KDM5B FOXP2 CP LOXL4 ABI3 FZD5 NNMT SCPEP1 PTCHD1 NCAN PIPOX EYA1 LAT2 PRICKLE2 CA3 FAM111A MCUB AMOT GAB1 BLNK FPR3 MS4A7 PSORS1C1 SERPING1 CHMP4C GRAMD2B PGM2 FAM135B APPL2 MC4R CMTM6 PPFIBP1 AHNAK GBP4 PTPMT1 TMEM71 NTRK2 L3MBTL3 SP100 IGSF3 ACCS BNC1 SLC44A3 EPHA2 PABPC1L QDPR COLGALT2 STS DGLUCY ANO10 APOC1 SRGN NDP FCGR3A S1PR3 GSTK1 KCNJ10 CYP4V2 THBS1 LRP1B IMMP2L ACSM5 HACD4 CLDN23 CLDN4 PAQR8 ZC3HAV1 IL15 PTGFRN TRAF3IP2 TYMS AOAH DRAM1 RNASE6 LYZ PARP9 TMEM218 SOX9 FN1 SLCO1C1 ADAMTS19 PIR CLU ARNT2 NUTM2G TBXAS1 SPATA13 ATP6V0E1 CXCL12 ELF1 DRP2 TTLL3 CDK5RAP2 CHRDL1 SMAD1 FRG1 NKAPD1 FMO2 MKNK1 EIF4A1 CIMAP3 LHFPL2 TF MET SELPLG APBB3 FLVCR2 SAMD9 TUFT1 CD163 PTN TMEM119 PSMB8 SEMA3C KLF10 GMFG AQP4 ELK3 MYOF TLE1 IL10RA CPXM2 PLCB2 GNPDA1 SLFN11 MLC1 CHST9 RUNX1 JOSD1 CTSZ PDLIM5 MNDA RUNX2 HSPB1 CLDN11 C1QTNF3 LAMA2 CRISPLD1 OAS3 PMP22 TSHZ2 CD300A SLC25A43 ROR1 PRELP METTL2A MTM1 ZKSCAN2 FGF2 LST1 LSM12 LRIG3 DNASE2 ANO6 HGF CYBRD1 ANTXR1 SLC7A1 H4C2 MYO5C EMP3 NDUFS1 DOCK1 TXNL1 SOX6 ZNF704 AARSD1 CYP19A1 PARP12 GOLIM4 DTNA C6orf89 CAVIN1 SCARA3 LTBP2 CTSV SLC16A10 TMEM123 EMILIN2 SLC4A4 DCLK1 GLDN TVP23A MCHR1 NIN ITPRIPL2 SLCO2B1 TYRP1 GRIA1 MT1M CIITA SYK APOL6 EGR2 DGKA WNK4 SLC22A8 MGST2 ALDH3B1 KDELR3 CHST11 MAN2A1 TRIM38 LAP3 MGP PHEX RTL8B ZNF217 KIF4A SUCLG2 MYO1F CT45A5 PLPP3 DAAM2 SEL1L3 STAMBPL1 B3GLCT OPHN1 ARSD TRIM14 PARP14 CCND2 ERAP1 RFX4 OSBPL3 HOPX ADORA2B ANGPTL1 LIX1 OLR1 NFKBIZ COLEC12 UST ILDR2 FUCA2 GARNL3 TNFRSF10B GABRR3 SNN GSDME CYP21A2 RNASET2 OAS1 TLE3 TMBIM1 SNX7 CYP4F12 C1R WDFY4 PRKG1 RHOJ MTMR11 MAP4K1 KIF24 HBB TNC DKK3 SRGAP1 PLA2G7 SLC27A6 MX1 TAF4 STRIP2 OSMR TRO SERPINB9 LGI1 TRPM3 PARVG DCTD SLC13A3 BTN3A1 A2ML1 CXorf38 TULP4 LCP1 PDLIM3 CALN1 GPNMB SPP1 PLA2R1 BTN3A2 SIGLEC8 CMKLR1 PIF1 PLCG2 LDLRAP1 EHF SLC26A4 ZC4H2 CKMT1B ACSS3 FGL2 MSN FRZB SFRP4 FAM47E CERS5 SERPINA3 SHISA9 RUBCNL F5 LIF MAP1LC3B2 CASP1 CCDC172 CAPN3 BTN2A2 SGK1 PCDHB14 VXN CPM MPEG1 MT-ND4 TMSB4X SGK3 COL28A1 AIF1 NIPAL2 MYD88 NSF CCDC80 OPN5 CKMT1A
